Paper: PMC9711959
Gene lists read by software from the paper's tables and supplementary files (Rummagene). Names were converted to human gene symbols, whatever the organism studied; row order is not kept.

Column: JO2022-4705654.nxml--Lasso_genes
Caption: corresponding gene i. The coefficients for all 14 genes are calculated and shown in **Table 2**  The list of lasso regression coefficientsCOBLL1CCND1MANSC1MAN2A1EGR1SLC31A2HSPB8SCN3ASCN9ASOX11RGS7NTF3OCLNZBED1
Genes (14): COBLL1 MANSC1 OCLN SCN3A EGR1 HSPB8 SCN9A RGS7 NTF3 SOX11 SLC31A2 MAN2A1 CCND1 ZBED1
